Gene lists read by software from the paper's tables and supplementary files (Rummagene). Names were converted to human gene symbols, whatever the organism studied; row order is not kept.

Genes (8): IGF2 NRP2 MIF AXL CXCL12 FN1 TYRO3 TGFB1
Column: 41587_2023_1718_MOESM9_ESM.xlsx-Fig_3b-Unnamed_4; 41587_2023_1718_MOESM9_ESM.xlsx-ED_Fig_6b-Unnamed_4
Caption: Statistical source data for Figs. 2, 3 and 6 and Extended Data Figs. 1, 2, 5 and 6

Genes (7): SEMA3F GAS6 CXCR4 SEMA3C VEGFA TNFRSF10D IGF1R
Column: 41587_2023_1718_MOESM9_ESM.xlsx-Fig_3b-Unnamed_5; 41587_2023_1718_MOESM9_ESM.xlsx-ED_Fig_6b-Unnamed_5
Caption: Statistical source data for Figs. 2, 3 and 6 and Extended Data Figs. 1, 2, 5 and 6

Genes (823): CPNE7 C21orf58 SMYD1 CRB2 BUB3 ANKRD1 CHEK1 H3C4 SLC16A3 KLF4 FITM1 H1-3 MYL7 LIFR SNRNP25 CKAP2L KIF23 KIF14 MKI67 BUB1 JPT1 CDC20 HMGB2 LHFPL6 SNTA1 OCIAD2 KLF6 TMEM54 SH3BP5 KIAA1217 CADM1 UBALD2 PDLIM1 RCN3 TENT5A COL14A1 PFN1 CCDC3 USP1 SPP1 H2BC9 SLIT3 ALDH7A1 BNIP3 PMEPA1 MT-ND2 MYBPC3 DIAPH3 CDKN3 RACGAP1 BRCA1 SPINT1 HLA-C PSMC3IP PRRX1 DIO3 SPRR2F SLC27A3 ODC1 SSC5D H1-2 CALD1 ADAMTS1 FANCI FSTL3 NMB IGFBP6 SLC12A2 FILIP1L PCDH7 SGIP1 HMMR UBE2T EDIL3 JUN TNFRSF12A MYL3 COL2A1 ASF1B RPS27L HELLS HACD1 FBN1 RAB3C GNG8 H2AZ1 HMGCS1 SLC2A1 CD9 CLIC1 ENO2 PLXND1 TACC3 NUSAP1 NFKBIA NHERF1 GLIPR1 SORBS2 DNAJC9 H3C2 A2M DSC3 RNASEH2A VEGFA DBF4 MELK SPINT2 RRM1 RGCC ITGB1BP2 NUDT4 NRARP IL32 XIRP1 ANXA1 NCAPD2 TUBA1A AKAP12 TYMS RPS4Y1 ST6GAL2 UFD1 SORD FEN1 SELENOM CCN2 GFPT2 MAD2L1 TAGLN2 JADE1 BTG2 ZNF503 KDELR3 COMT TMPO MB ANXA3 TUBB2B IGFBP3 GJA1 NAV1 YIPF5 CRYAB TNNT1 ID3 VCAM1 CLEC11A ENO1 KRT8 FN1 TSPAN5 ECT2 SQSTM1 CDH1 EMP3 CYP1B1 VCAN RSRP1 SPC25 AIF1 PMEL TSPO TRDN GMNN S100A10 TM4SF1 IRX4 LGALS3 BAALC PCOLCE RAD51AP1 GOT1 TRIP13 HHEX MYL9 PSMC4 RTKN2 CLDN6 ATP10D ERBB4 POLD3 ITGA8 TUBB2A MYOZ2 DLGAP5 ATF3 CDC42EP3 C7 AHNAK2 HOXB6 KRT7 MGP HMGB3 TGFBR3 SPAG5 MCM7 CCND2 MIS18BP1 ITGA1 CALM1 CDCA4 ATP13A3 RANBP1 PON2 TMEM151A ANKRD37 MGAT4C MSMO1 GINS4 MYLK HTRA1 SYT10 PLN UBC MMP15 ENC1 CRIP2 NCCRP1 SPARC NR4A1 CKAP5 PRDX6 GPRC5C LOX CAMK2N1 DSEL PEG10 HAS2 LMNA EGR2 TAGLN ALPK2 IDI1 BLVRB SGO1 RGS4 LIMCH1 ZWINT ALPK3 F2R FBXO2 PLCXD3 EFNA1 ADPRHL1 POMP CEP55 CCL2 CORIN MYH6 DHFR CNN1 ALKAL2 PAWR PTGDS TGFB1I1 COTL1 MMP23B CKB KIF20A GCNT2 ASPM CDH3 NPY COL9A2 ACTN1 ROBO1 ESAM RND3 SBSPON NDNF ATAD5 MAN1C1 SPDL1 ENO3 DSG2 BUB1B LBH A1BG KIF11 HMGN2 MT-ND6 RGS5 ARL6IP1 LMO2 ANLN PLA2G12A TGFBI RRM2 EZH2 SOX9 RSPO3 HLA-DQB1 RRAD PPP1R14C SP6 RFC4 THBS1 SMC4 CHCHD10 VWA1 UBE2C RYR2 SDC2 CRISPLD2 EFNB2 TECRL PROCR SMPX LCP1 FRMD4B MCM3 SMC2 CEBPB RBM38 NEXN CREB5 PLAUR FBXO5 LOXL2 ACTA1 NRXN1 ITGA5 TALDO1 KIF2C CCNB1 GSTO1 HJURP TUBA1C TNNI3 FTL ADAMTS18 ESCO2 LDLR ETV1 FERMT1 BST2 NKX2-5 BNC2 ARSJ PLPP3 MYOM1 CCNG2 TIMP1 NASP OPTN CCN1 LHX2 EZR NPPB SLC18A3 RGS3 TM7SF2 DEPP1 SLC2A3 MCM10 TPM3 BMP4 CCNF TXNIP PCLAF MYOCD NQO1 ADAMTS6 MGME1 LMCD1 FAM78A TMEM88 CDKN2B TUBB4B PMP22 ARHGAP29 COPS8 TJP2 MYRF NPPA RRAS HCN4 KDR HAPLN1 RAB25 TOP2A CCDC18 TNC RDX MCM4 MXRA5 SOCS3 LRP2 CDC45 CDCA3 SGO2 CD59 NR2F2 IER3 PPM1K PIF1 NCAPH COL11A1 SEMA5A CDCA8 WNK2 PERP AGT CLSPN LDB3 GAP43 PRKAG2 ATAD2 CCBE1 AKR1B1 MFGE8 P4HA2 TTK TBX18 HAND1 MXD3 MXRA8 CSRP3 ADGRG6 SPATS2L RAB11FIP1 COL1A1 THY1 CIP2A S100A16 NUDT1 PTN CDCA2 CENPF STK17B FST BMP2 KLF2 FAM107B PTCH1 TPX2 NDRG1 ITGAV SQLE ISG15 JDP2 KNL1 IGFBP5 CAP2 MASP1 PHF19 ENPP1 PAPPA BIRC5 TTN ITGB6 ARPC1B PHLDA1 TRIM55 CMYA5 MFAP4 FAM162A PIMREG INHBA C11orf96 BARD1 B2M PRDX1 KIF20B H2AC11 HS3ST3B1 SCD H1-5 DDIT4 SFRP2 CAVIN1 KIF15 PLS3 CAV1 REXO2 CYCS BLM CENPA LIPA MEF2C JUNB MYLIP RAB32 PODXL ITGA3 PLIN2 GFOD1 TUBA1B IL33 ANXA2 BEX1 DPEP1 MYDGF ATP6V0E1 H2AC20 TIMP3 H2AJ TSPAN13 CCN4 E2F1 COL1A2 PRC1 FABP3 NCOA7 CCNA2 CNTRL PRSS23 FLT1 FHL2 ACTB XRCC2 TNNT2 CCNB2 COL4A2 PLK2 SKA1 CTSB CLU VRK1 CGNL1 CD44 AURKA ACAT2 MND1 FOXC1 FABP5 POSTN CLTB FBN2 COL5A1 GADD45A TMSB4X SHCBP1 DSC2 NUAK1 HSPA8 H1-4 PLK1 ACKR3 CDC25C H2AX CDK1 MCM2 KIF4A KRT18 CHAF1A TPM2 PHACTR2 PSMD2 SACS CSRP1 MZT1 RAI14 IGF2 ANGPTL4 TGM2 CXCL14 LRRC17 RNF207 STMN1 CKS2 SFRP1 DOK4 FJX1 TRH NPW SERPINE2 ID1 RCAN1 KCNMA1 LMNB1 GGH HES1 TFPI CELF2 PBK RSPO1 ITGA2 CDCA5 ACTN2 RAMP1 HSPA1A AURKB COL21A1 STARD4 FANCD2 HOXB7 SH3BGR AKR1C1 ID2 PHGDH UNC45B CIT DUSP1 PHLDA3 STC2 XPO4 FOS MYL4 H4C3 IGFBP4 TCEAL7 TMEM106C TMSB15A MCM5 XRCC4 LRRN4 TCF21 SYNPO2L CDC6 HRC MLLT11 FLNB SOCS1 PLAT CLDN4 TROAP RPA3 LOXL1 CKM GPC1 TNNI1 PLAGL1 CTSC COBLL1 SERPINE1 MEST PARPBP GLIPR2 TBX3 EDN1 S100A6 GINS2 CTHRC1 S100A11 PFKP HMGB1 PLAC9 RDH10 ATP2B1 CENPU ALDOA ASB2 VIM TWIST1 FLRT3 PSMD14 POPDC2 CTSD ERO1A CXADR CENPK BRCA2 PDLIM5 NEBL ASPHD1 CDT1 CTNNAL1 RBM24 SLC8A1 DUT CDKN1C SLC38A1 IGFBP7 RHOB COL4A1 HEY1 PDLIM3 RRP9 MASTL FLNC ACTC1 TWF2 CKS1B CCDC34 RFC2 GBP4 ANP32E PRR11 COL9A3 TNNC1 NUF2 LDHA APOE KIF22 GTSE1 WFDC2 RMI2 SULF1 HMGCR KRT19 CD55 KIF18A CEBPD PTTG1 ITGB3BP GBE1 LTBP1 CENPE NR2F1 FTH1 PGK1 PHLDA2 KPNA2 RNASEH2B NPNT PPP1R3C SLN SCG5 CASZ1 GREM1 GADD45B GPC3 PSIP1 DCN LAD1 DLK1 SERPINI1 CCDC141 ZNF93 TUBB SAT1 H1-0 MTHFD2 SYNM ADAMTS9 MYH7 KIFC1 DEK TMOD1 TMEM97 ECE1 RFC3 ATP2A2 RAMP2 LUM COL6A3 LIMS1 STMN2 DTYMK KNSTRN SPRY4 MYBL2 FNDC5 POC1A PTPRF CCDC80 HSPA1B NEK2 NDC80 AQP1 DSP DMKN TCAP HES4 FXYD5 CAVIN3 ARHGAP11A NRP2 ORC6 NKD1 ID4 PKIB GATM CKAP2 HK2 ARL4C CDH13 CENPH EEF1A2 CENPW SFRP5 PCNA AK4 SH3BGRL3 TSPAN2 SERPINF1 HSPB7 CRABP2 GUCY1A1 PDE4DIP FOXM1 P4HA1 CENPN UCHL1 NCAPG ACTA2 PLXNA2 SRM DTL POPDC1 MTUS1 CYSTM1 POU4F1 CENPM DPYSL3 TK1 TXN LGALS1 GSTP1 MSX1 HMGA1 KIF1A HILPDA CXCL8 VAMP8 ENDOD1 EGFL7 PKP2 SHOX2 SPRY2 EPAS1 DEPDC1 UBE2S HLA-B LMO4 IGDCC3 ZFP36 HGF WNT6 SULF2 SLC25A4 EPCAM
Column: 41587_2023_1718_MOESM6_ESM.xlsx-Supp_Table_2-Supplementary_Table_2; 41587_2023_1718_MOESM6_ESM.xlsx-Supp_Table_2-Unnamed_7
Caption: further investigate the composition of epicardioids, we performed whole-transcriptome analysis by scRNA-seq at days **1**  Supplementary Table 1. DEGs of the 14 clusters obtained from scRNA-seq analysis of epicardioids day 15 and day 30. DEGs were obtained using a Wilcoxon rank-sum test using as threshold P value of <0.05. We used adjusted P values based on Bonferroni correction using all features in the dataset. Supplementary Table 2. DEGs of the 11 epicardial subclusters in epicardioids day 15 and day 30. DEGs were obtained using a Wilcoxon rank-sum test using as threshold P value of <0.05. We used adjusted P values based on Bonferroni correction using all features in the dataset. Supplementary Table 3. DEGs of the 24 metacell clusters obtained from paired scRNA-seq and scATAC-seq analysis of epicardioids at days 2, 3, 4, 5, 7, 10 and 15. DEGs were obtained with the Wilcoxon rank-sum test (scanpy.tl.rank_genes_groups) and corrected for multiple testing using the Benjamini–Hochberg method. We applied a significance threshold of 0.05 to the FDR-adjusted P values. Supplementary Table 4. Positive downstream targets of TFs in the GRN of the metacell cluster 14 (JCF). Supplementary Table 5. Negative downstream targets of TFs in the GRN of the metacell cluster 14 (JCF). Supplementary Table 6. DEGs of the seven epicardial metacell subclusters in epicardioids day 15. DEGs were obtained with the Wilcoxon rank-sum test (scanpy.tl.rank_genes_groups) and corrected for multiple testing using the Benjamini–Hochberg method. We applied a significance threshold of 0.05 to the FDR-adjusted P values

Genes (1193): SPARC CYB5D1 USP1 FKBP10 HINT1 RAD51AP1 TPT1 ITGAV BAALC UBE2T UGP2 DLGAP5 CER1 RPL35 RPS19 FDPS KDM6B SRRM2 CLDN4 CLDN6 TXN CCDC141 ARHGAP24 FLNA PRRX2 RPL18 FTH1 LGR4 GYPC TUBB2B LTBP1 RPS6 KRT7 MPC2 TM7SF2 LIMA1 TKT CDK4 CHIC2 CIRBP MAP2K2 FOXA3 ATF7IP2 AK1 KDELR3 FRMD6 BMPER PIMREG GALNT6 LMNA PPP1R14C TAGLN2 SKA2 ONECUT2 RPS9 OST4 LRRN1 CALM1 CALM2 S100A10 ELK3 HABP2 BCL7C NFE2L2 LIN28A ADA ARPC1B SFRP1 COX7C NNAT ATP2B4 ITM2C AP1M2 SHISA2 FREM2 NTS DDX5 SELENOM RPL30 BEX1 UBE2L6 LPCAT1 ITM2B TBX5 MCM5 SRSF9 GABRP WWTR1 SP5 MB KHDRBS1 LEPROTL1 MT-CYB APOB LYL1 SLC8A1 TUBB2A CHCHD10 HSPB7 ATAD2 NEDD4L RPL10 LBH LSM5 DSG2 MGST3 POMP CPNE8 HEY1 CD81 PTPN13 MDFI SOX6 PTMS ALDH1A1 PCBD1 ANXA3 SCNN1A VDAC2 FLT1 ADAMTS1 HNRNPA1 MYL4 FOXC1 RPS27 ACAT2 RPS27A LIX1 CITED4 NUCKS1 GAP43 NDUFB2 SLC27A3 NPPB MDK SINHCAF IGFBP5 VTN DYSF SPRY1 ETV4 PALM2AKAP2 CRABP2 NASP IGFBP4 VCAM1 F2 MSX2 DGKI SLC25A1 TFPI CCN1 CBR1 NEBL IGFBP3 ATP5F1E TMEM141 HMGN2 HES1 GAMT TGIF1 PCDH7 S100A11 KPNA2 TMEM14B BRD7 ARSL ECSCR MCC BMP7 RDX NIPSNAP1 ATP5PO TPM2 PRDX6 BRI3 RPL4 HNRNPR HOMER3 RPL11 SCGB3A2 CD47 LBR CEBPD APOM SHISAL2B H3-3B STX3 YWHAE VASH1 PLAGL1 EGR1 CDH11 PABPC1 S100A13 CMYA5 TUBB4B RPS16 LRP10 FABP5 CDH1 SLC25A6 S100A6 MECOM ALPK2 PRSS8 HNRNPK GLTP SLC2A3 TRIM55 NRG2 SELENOH MCM7 DHFR TAGLN DUT COX5B NOP53 TBX3 LAD1 FZD7 ATP13A3 MYBPC3 PRKCB JAG1 ATP5PF JAK1 PLK2 ISL1 HNF1B HSPB1 AMN GLRX5 MCM4 DDT MYL3 MEIS3 FOXA2 ARPC2 NETO2 TPM4 POU5F1 MYH6 CORIN GUK1 TBXT PTPN5 CCND1 RPL14 TNNC1 GPC4 EPHB2 CCNA2 LINGO1 ARHGAP42 CSRP2 ATP2B1 BIN1 GAPDH MAD2L2 RPL41 PPIB CREB5 EN1 BEX3 ECT2 H1-10 JDP2 TNNT2 COX7B APLP2 RPL24 SORBS2 ADD1 ITGA5 HMGB3 HSPA8 ABRACL TFAP2C RERE MYO6 HNRNPA2B1 GNG5 HSPD1 ID1 TFAP2A CDA ATP5MC2 EEF1A2 SERPINF1 SYNE1 SH3YL1 CAMKK2 FERMT1 RPLP2 FAM181B MLLT3 PPFIBP2 DUSP6 SERPINF2 FASN CCNB1 RPS7 QPRT PDLIM3 SRI RGS3 SC5D RAP1B FSCN1 RASGRP3 TAL1 SMC4 SERF2 PLD3 RPS3A GUCY1A1 MT-ND4L RPS21 CCKBR ERRFI1 EIF5A PLAAT3 SYT10 CYBA CDV3 ASAP1 MAGI1 PLXNA2 CREM ASPM RCN2 GAL FOXM1 KCNMA1 BAMBI PRXL2A KIF21A TGFB1I1 COL6A1 ETS1 DNMT1 FAM184A PTPRF THY1 SLIT3 CBX5 ADAM15 FEZ1 SEPHS1 ATP5MC1 VAMP5 SLC25A4 SELENOW TOP2A DPP7 CNN1 SOX2 ARHGDIA EPCAM RPL38 PLPP2 LRRTM1 SYTL5 PCNA RPS15 ASB2 CTSB APOBEC3G EMILIN2 CAMK2N1 PROCR CXXC5 RAMP1 CENPE TACC1 NICOL1 RPS8 DBI PREX1 GNG11 IGF2 TRH NR4A1 ATP5PD TMEM54 EIF3K SSR4 CKS2 RPL39 HMGB1 CALD1 ACTC1 HACD3 COL9A2 MT-ND2 CDC20 CRHBP DLC1 COL18A1 BASP1 PTN TGFB2 RPL13A HSPE1 EIF3E HSP90AA1 NPM1 COL9A3 ZFP36L1 TECRL SPINT2 TUBA1C GNG2 IHH F2R HPN PPM1K PLK1 HCN4 MACF1 DNAJC1 LY6E CCBE1 MARCKSL1 JUND BTF3 TMA7 SAT1 PPP1R3C KDELR2 TUBB LIFR BCAM UQCRB RPS29 ASS1 PSIP1 FAM24B FADS2 SLC16A1 ITGA9 RPS28 TOMM40 MDH1 RCN1 SALL4 METRN PYCARD C12orf75 TNC AMBP GATA4 CTSC TWIST1 ZCCHC24 COL4A6 QKI FGD6 UQCRH PLPPR3 RPL5 ALYREF DIO3 PAPSS1 EMP2 PLOD2 FILIP1 SCG5 MASP1 LLGL2 WDR77 SPTBN1 PLBD1 SEMA3E RPL26 EVA1B KRT18 GTF2I RPL37 ERH MAGED2 NRP1 SMC3 L1TD1 PFN1 CXCL12 RRBP1 CRABP1 MIXL1 CRIP2 ENY2 FKBP1A RABAC1 SERPINE2 ID3 RPLP1 PRC1 ID4 ILF2 MDH2 MIF PNP COL11A1 IDH1 RBM47 UNC5B PLXND1 IGFBP7 FGB RRAD GPC3 COL1A2 PRKAG2 DPPA4 EMP3 ALKBH7 FABP3 SOX17 FHOD3 PRR11 ANKRD11 LAMB1 GPX1 EEF1A1 AHNAK ATAD5 CCND2 MYH7 CHMP4C RHOBTB3 ANKRD1 COX5A CLIC1 ACTB CGNL1 RPLP0 NDUFA6 AURKB RPS24 COTL1 RANBP1 CNKSR3 HNRNPAB DHRS3 U2AF1 MT-CO1 IDH2 PNRC1 ZWINT MYOZ2 COL5A1 FXYD5 MAP3K20 TTYH1 SLC25A3 VIM LAPTM5 CNTNAP2 WNT2 SRP9 STMN2 SERP1 MEIS1 IFI16 NACA UBC APLNR DDAH2 GOT1 SCD NMU AHCY F2RL2 NPC2 MEIS2 FBN2 KAZN GOLIM4 APOC1 CDKN3 P4HB RAB31 RAPGEF5 ATP5F1D CDC6 SDCBP NAP1L1 PHPT1 TRDN ATP1A1 H2AZ1 RPL35A ENC1 MYL6 PBX3 NFIB MT-CO3 CTNNAL1 TUBB6 TTC3 CD99 ATP5MG B3GNT7 CLDN3 MYOCD MXRA7 UBE2M CRYAB GLUL SLC4A8 CARHSP1 PPDPF TMEM98 VRK1 NR0B1 IGDCC3 SIVA1 COX7A2 EFNA1 HMGCS2 PPP1R14B MESP1 GABRB3 WNT5B HNRNPDL PTTG1 WSB1 GYPB GATA3 NR6A1 FOS HRC IFI27L2 NANOG RPL31 ADAMTS6 HLA-E P3H2 INPP5F SRM ANGPT1 GBP4 KLF6 TBX2 PPP1R14A CLDN7 ATP5MC3 C1QBP VCAN STOM JCAD UBA52 PPP1R12A RRM1 NPPA RPL28 FBXO2 RPL34 CCDC34 RFC4 ETV1 ADD3 WFDC2 ABCG2 PTPRZ1 EGFL7 PTGIS SERPINB9 RASIP1 H2AX PRCP TACC3 CA11 RPL9 MT-ND3 MT1X CREG1 WNT5A CXCR4 UTF1 XIRP1 PSRC1 TEK UNC45B POPDC1 PA2G4 PDPN RCAN3 PDK1 STMN1 FLI1 SFRP5 RPL27A MT-ND5 HMGN3 P4HA1 ECE1 EZR ZEB2 EIF1B PRDX1 RPL23 CSRP3 NODAL KDR CGN UBE2L3 KLF2 RRM2 SYT6 PPP1R12B LZTS1 KIF2C DUSP4 ACLY FZD4 LAPTM4B NEXN DEK EPAS1 PAM GINS2 DUSP9 DTYMK FGFR4 LAMA1 DNMT3B FGF17 TBCA PDLIM5 NRP2 IER2 EOMES GSN CYCS NUF2 CENPF BBLN MYL9 SOX4 IFITM2 HHEX RAMP2 TERF2IP BIRC5 IRX2 VMP1 LMNB1 SNTA1 TTR SET FST PFKP MCRIP2 FADS1 KRT8 JUNB DENND5B MPPED2 TMEM185A BMP2 KIF20B MSN MZT2B SVIL IFT25 MZT1 OTX2 LDB3 CDC42EP5 BST2 FAM114A1 UBE2S DNAJC9 RACK1 MARCKS F10 CKAP5 CCNI FEN1 SAMD11 PMM1 CTSV BMP5 NEFM OLFML3 CLU RPS26 TSC22D1 ENO1 COL6A2 KCNG1 HDGF ISYNA1 RBMX FTL RPS15A ACTG1 CDH3 MT-CO2 PEBP1 NCAM1 NID2 JUN CRB2 SRGAP1 IER3 RPL27 CHEK1 HMGB2 CCN2 KIF4A EIF4A2 MRC2 PSAT1 TMPO AFP PDLIM1 MPZL1 ARL6IP1 CA2 PRDM1 SPEG DLK1 APOA2 RAB11A ANXA2 PSMC3IP ANXA6 MIS18BP1 MEF2C PTMA KIF20A RPL19 PRDX2 SLC25A11 NREP MAD2L1 GSTO1 CD63 SMPX PDGFA ALDOA TTN SH3BGR SRSF7 PLVAP CYP26A1 PALLD MT-ND4 NDUFS7 PBX1 CPEB4 TK1 PDE4DIP SOX7 PCBP2 FUS CALM3 RAN SOX11 HOXB2 MEST RPL18A HAS2 APOA1 DACH1 HAND2 LGALS3 IL17RD MTTP SPATS2L PPP1R1A GJA4 A2M AHNAK2 HMMR NCAPD2 TGFBI SMYD1 RPS14 SRSF3 UQCRQ RFC2 TNNT1 MYL7 GSTP1 CDCA3 FBLN1 BZW1 MGST2 LHX1 POPDC2 TMEM97 RPL36 RRAS AKR1A1 SH3BGRL3 WFIKKN1 PEG10 RARRES2 ALPL RTN4 RPS18 ODC1 RPS3 GNAS H4C3 VRTN HELLS MGST1 MCM10 HMGN1 MLLT11 MYOM1 EIF4A1 CKS1B PCDH10 HP1BP3 TMSB10 COX6A1 UBE2C DOK4 ANP32B CKAP2 PODXL RPL29 FOXA1 JPT1 CFL1 FRMD4A FBXO5 EIF4EBP1 HACD1 PLAT EIF4B MSX1 KNSTRN FBLN2 DENND2C MXRA5 SCG3 RPL32 NSMCE3 RPS23 MCM3 TERF1 FLRT3 DSTN SLC7A8 TROAP H2AZ2 SGO2 DACT1 RPL6 WDR83OS RPL23A REC8 CENPV RPS12 CKM PCLAF RGS16 CDKN1C EFNB2 PKIG RBM38 RAC1 SEMA6A CDX1 UBB ENO3 APOE FBN1 FN1 DLL3 PRTG TIMP1 SNRNP25 CBS COL6A3 CCDC85B ANP32E NUSAP1 ADPRHL1 CYP27A1 ARID3A MICAL2 EIF3F RPL22 H3-3A GSTA2 ZFHX3 FAM89A RPS10 AMOT HEBP2 TCAP TNFRSF12A CADM1 LYPD6 TOMM7 ZIC2 GTSE1 VIL1 GLIPR2 TUBA1A NKX2-5 COBLL1 DEPDC1 TMEM88 RPL13 PRKDC COXFA4 AP2S1 FGFR1 RPL7A ATP2A2 ITGB1 PFN2 CLCN5 KIF26B TMEM123 FZD5 RPSA RPL12 SUCO ECI1 NTRK2 COL4A1 SNRPE COL5A2 EIF1 EXPH5 MACROH2A2 TGFB1 LIMD2 NRXN1 CENPK AKAP12 IGFBP6 PHACTR2 DDX17 TMEM87A RYR2 RPS2 RGS5 IGFBP2 RNASEH2A SEPTIN7 FOXP1 CALU PDGFRA HOXB6 ITGA1 RPL8 RPS25 ACTN2 SNRPD1 MOK ENPP2 TUBA1B NDUFB4 IFITM3 EMILIN1 RAD21 SFRP2 ATP6V1G1 TYMS CST3 CCNB2 RBP1 DHCR24 CHAF1A SP6 MT-ND1 PFDN5 SYNPO2L RHOC TNS3 SSBP3 ATP1B1 VAMP2 ARHGAP29 GMNN B2M RAB3B CENPW NME4 TMSB15A PLN ATP5MK UCHL1 PPIA PHGDH GSC DMKN NR2F1 FOXH1 UBE2I FHL2 ZNF428 KRT19 CLSPN PTGR1 COX6B1 XXYLT1 RPS11 CPE DCTN3 EBPL HES4 ACAA2 EZH2 LMO2 PRELID1 PMAIP1 SHC1 KLHL4 HSPG2 ACTA2 RPL37A CASP3 SNRPB DSEL ANK3 KLF5 SLIT2 CCDC80 BTG1 MT-ATP6 PKDCC ATP5F1B TNNI1 CRIPTO TPX2 COL3A1 CD9 TGM2 COX4I1 RPL10A SALL1 LUM VAMP8 CRYM SNRPF TMSB4X RPL3 COL1A1 SLC2A1 MMP2 HAPLN1 ADAMTS18 TUNAR HMGA1 TPM1 LYPD6B TIMP3 TPI1 CKB LSM4 HAND1 LCP1 SHISA3 FLNC COBL RBM24 NDC80 NUDT4 DSP KNL1 RBBP4 ABCC4 MT-ND6 ORC6 ESAM TPM3 S100A16 YBX1 MAP1B SNCG RAB25 NES MKI67 PAFAH1B3 CDH2 LIMCH1 PRDX4 SKP1 NEK2 GJA1 RPL15
Column: 41587_2023_1718_MOESM6_ESM.xlsx-Supp_Table_3-Unnamed_1

Genes (397): ZBTB16 INSM1 TBR1 ZSCAN10 ZNF267 FOXO4 ZNF883 HOXA10 TF NFIB ID3 FOXL1 HMGB2 FOSL1 NKX3-1 PRDM16 ZNF449 ZFP42 MAFB HMGB1 SP5 POU2F2 ZNF750 FOS HAND1 ZNF490 FOXO1 ZNF415 CEBPD KLF4 ZNF880 ZNF319 HMGXB4 FOXE3 CREB5 JUND ZKSCAN8 TOX SOX13 AEBP2 IRX4 E2F8 SOX2 ZFHX3 ZNF436 MYSM1 ZNF713 HMGA1 MXD4 HMG20B NR2C1 MIDEAS FOXO3 NFATC2 ATF3 ZNF282 KLF8 PKNOX1 ZNF721 ZSCAN2 ZIC2 WT1 HLX SATB1 CTCF PLAGL1 LBX2 ZNF664 ESR2 KLF13 TFAP2C ELF3 IRF7 E2F6 SALL3 SOX6 GTF3A IRX2 ZNF732 EPAS1 MEF2A GABPB1 ZNF816 ETV5 FOXF1 DLX5 ZNF90 DDIT3 PRDM1 IRF4 ZNF395 BCL11A RFX1 FOSL2 SOX11 SALL4 CREB3L2 HOXB1 SIX5 ZNF519 ZHX1 ZNF497 ZNF281 FOXP4 ZNF470 PRDM10 FOXA1 DLX3 HIVEP1 HAND2 DPF1 MEF2D MEIS2 POU6F2 ZNF121 ZNF107 ZBTB38 KLF5 KLF16 TFAP2B ZNF487 KLF15 SP6 MXD3 ZBTB42 LYL1 STAT1 MAFK ZFP69 KLF11 MIXL1 ZNF740 ZNF117 THAP2 OSR1 ETS1 TAL2 EGR1 ZNF768 ZEB1 CENPT HOXC5 ASCL2 IRX6 TSHZ3 SALL1 PKNOX2 NR2F6 FOSB ZNF773 REPIN1 GATAD2A ID1 MAZ IRX5 STAT2 BNC2 ZNF33B RELB AHRR ZNF585A AHR ESRRB ZBTB24 ZNF443 SOX4 TRERF1 ZNF84 TBX1 ZNF695 PDX1 FOXM1 NR2C2 ZNF568 THRB BACH2 ZNF317 BCL6B HNF1B MSX1 ZSCAN20 FOXP1 MEF2C ZNF236 SALL2 CDX2 ALX4 FOXD1 RLF ZNF275 TSHZ1 MXI1 POU4F1 ZNF486 TCF15 POU4F2 ZIC1 ZNF674 SMAD9 IRF9 KLF9 TCF7L1 GATA6 CCDC88A NPAS2 ZNF331 IKZF5 ZNF135 SOX9 AR ZNF146 ZNF514 KLF6 ZNF587B GATA5 GLIS2 ZFP62 CEBPA RXRG NKX2-5 ZNF681 ZNF347 ZNF311 ZNF518B ZNF503 PBX3 ZNF891 HHEX SIX4 NFATC4 ZBTB40 BHLHE40 TRPS1 ZFX NFIX ZNF483 DLX2 ZSCAN30 HIC2 ZNF780A ZNF280C CREB3L1 NR3C1 CPEB1 ONECUT1 RREB1 HIVEP3 ZNF585B EGR4 PRDM8 ZIC5 HIC1 KLF1 ZEB2 FOXP3 NR5A1 ZNF837 ZNF524 ZNF512 ELF1 L3MBTL3 SIX1 NFYA ZNF665 SP2 ZNF432 ZNF766 ZNF398 TFAP2E TP73 TBX18 ZSCAN5A ZNF808 MYCL NFIA THAP4 TEAD3 RFX2 MEIS1 GRHL1 HEY1 RXRA CREB3L4 ELF5 ZNF580 HOXA3 TCFL5 MAF DACH1 MAEL HMGB3 MECP2 ZSCAN23 ZNF76 KLF7 NR1D2 ZNF600 ZFPM2 PHOX2A NR6A1 HMGA2 SOX15 CUX1 ZNF726 ZNF852 ZBTB7B RELA HES7 ZSCAN18 PAX7 ZNF468 E2F7 ZNF93 REL ZNF512B ZNF24 ZNF83 ZNF148 CEBPB ASCL1 ZNF225 TEAD4 ZNF79 ETV1 ZNF718 GABPB2 TBX2 GRHL2 ZNF391 HMX1 NFIL3 ZNF823 ZNF300 HES6 EBF3 ZNF775 ZNF217 UBTF ISL1 ZNF654 GATA4 ATF5 NHLH1 NR4A3 ID4 ZNF821 ZNF770 EGR3 HES4 GATA3 ZNF274 ZNF516 ZNF546 NEUROD4 ZNF565 SNAI3 RARA ZNF578 TOX3 RUNX1 ZNF467 FOXO6 ZNF813 ZNF438 ZNF280B MYNN MITF ZBTB21 NR2F1 DMRTA2 ZNF525 PRDM5 ZNF367 HIF3A ZNF507 NFIC ZNF850 ARID3A ID2 NR2F2 JUN ZNF75A ZNF844 TEAD2 ZNF70 YY1 RHOXF1 TCF7L2 RBPJ KLF2 ZNF649 ZNF253 ZNF660 ZNF454 ZNF283 TFAP2A SSRP1
Column: 41587_2023_1718_MOESM6_ESM.xlsx-Supp_Table_4-Supplementary_Table_4

Genes (251): EPPK1 BNC2 DGKI ADCY6 KDR CNTFR JUND EHD2 TMTC1 TGFB2 CACNA1D MEIS1 VAMP8 CGN CDC42EP1 IRX4 NDRG2 LIF LRRN1 CDK4 KCNMA1 RBP7 FDFT1 ERC2 HOXA5 CACNG8 RASGRP2 SOX21 DIO3 PLEKHA6 SDC1 HEY1 ADD3 SPRY4 XKR4 DAPK1 RANBP1 ALCAM ZNF503 CKS1B AP1M2 PALM2AKAP2 FOXP2 KRT18 CPVL CDH1 CASZ1 NR4A3 PPARGC1A ANKRD1 CCBE1 NRXN3 GRHL3 GRIN2B HHEX HOXC5 RBM47 ADAMTS9 NFIA C3 TSTD1 JUNB CACNG1 EZR CLDN9 TENM2 FHOD3 EFNA5 C1orf105 PCDH7 BACH2 CRTAM COL9A2 UNC79 HNF1B PAX2 FILIP1 MXI1 CHRNB4 AK4 GRIN2A SST CEP55 CHAC1 CLDN4 CCNE2 LTB TCF4 WWTR1 TLE3 NGFR FAT3 BHLHE40 FOXA1 YPEL2 LEFTY2 BCL11A ADAMTS6 ANGPT1 UPK2 HSP90AA1 SH3RF1 JARID2 MMP28 CRB2 DLC1 DAB1 POU3F1 MYH6 CACHD1 PKP2 AHNAK BCAM KISS1 CTNNA2 PCDH15 LINGO1 EPAS1 PDE4C LRRTM1 MGST1 GAS1 LRP10 ANP32E CA4 MAN1C1 ELMO1 HIC1 CDC42EP3 COL11A2 MCAM MECOM ELF1 SGCA PRDM16 TRIB3 IRX5 CXXC4 LYPD3 FGF12 CRYAB ERBB3 CSF1R EGR3 CDH23 CLDN11 E2F8 MTUS1 PIM1 MESP1 PCOLCE VANGL1 VMP1 FGF18 CLDN6 DPF3 BRINP1 BARX2 APOC1 TLL2 CAV1 CKAP5 AKAP6 ETV4 AP1S2 CLDN7 FLRT2 CYP26A1 DLX3 IGFBP7 EBF3 CALM2 IGDCC3 ERBB4 CLCN5 FXYD3 COL4A5 HOXA3 BCL6 SEMA5A RBMS3 PABIR3 RAB31 TANC1 CUBN TANC2 FOXO1 CSRP1 JPH2 COL2A1 CXXC5 BAMBI FGFR1 EFNA1 CDK6 MDFI PAPPA2 BUB1B ATP2B1 MEF2C GDF15 NFASC CCN1 EGR1 HOXA4 ADAM15 SIX1 CCND1 SEMA6A FZD7 UBE2S ANKRD9 LEFTY1 MAFA LGALS1 KRT7 MOB3B C1orf210 RUNX1 KIF18B CKM ABLIM1 HOXB5 EPCAM HOXB1 SGMS2 FAM181B CARHSP1 NRCAM SPNS2 ZSCAN10 IGFBP2 SLC2A1 MALT1 BMP5 PCDH19 DKK1 FHDC1 HMGB2 SHMT2 NOS3 KCNH2 RHBDL3 RIMS2 EBF4 FNIP2 APOE RUNX1T1 LMOD2 BASP1 SCD5
Column: 41587_2023_1718_MOESM6_ESM.xlsx-Supp_Table_4-Unnamed_1

Genes (141): CARHSP1 CAV1 CLDN4 HOXA5 HOXB1 NRP1 WNT6 HS6ST3 KRT8 TLL2 CCN1 ITGB6 KIF18B CLDN19 GRIN2B TGFBI NR4A3 TGIF1 DPF3 DLC1 GAS7 CRMP1 MAFA CDC42EP1 FOS SST FOXA1 PAPPA2 LYPD6 COL9A2 ZIC1 REN DAPK1 EFNA5 MYOF ZNF385C SLC29A1 ANKRD1 CLDN6 GRHL2 GRHL3 MYH7 GATA2 TFAP2A SP6 EFS PDGFRA PRKD1 KNSTRN VTCN1 MECOM TTN DDIT4 IRX6 GRB7 CXXC4 CDC42EP3 PABPC1 CD74 FBLN1 STON2 FHDC1 KISS1 KLF6 JARID2 ERBB3 LIF WWTR1 SWAP70 ERC2 NR2F2 JAG1 UBALD2 MTUS1 IGFBP7 NEBL TCF4 GRIN2A LRRTM1 NDRG2 HMGA1 SORL1 COL11A2 PRTG EPPK1 ETS1 IGFBP2 NRXN1 BMP5 TTC39B TUBA1C WWC1 IRX3 GADD45A SYT7 DERL3 DHRS3 ATP1B1 MELK ALCAM BCL6B PRR15L LDB2 MYH6 SH3RF1 MMP11 PTPRF SHROOM3 PTH1R IRX5 PTMA PCOLCE FOSB UPK2 CYB5D1 SLIT3 CLCN5 TFAP2B MIXL1 CRLF1 JUNB SGCA CALM2 ETV4 QPCT S100A10 LTB TRIM71 DGKH COL2A1 LMO1 ELF1 FOXP2 SLC39A5 PPARGC1A SIX1 HOXA4 MYO18B NRG2 TSPAN1 FLI1
Column: 41587_2023_1718_MOESM6_ESM.xlsx-Supp_Table_4-Unnamed_2

Genes (78): KISS1 EHD2 CYP26A1 MPPED2 SPINT1 RORA EGR3 SHMT2 MTUS1 WNT7B LYPD3 GRHL3 GATA2 WNT3 CPVL JARID2 SYT7 IRX6 HOXA1 IRX4 HIC1 ELF3 MECOM NRXN3 TTC39B STMN1 TPX2 ZFP36L2 DAB1 LMOD2 RBMS3 LGALS1 CDC42EP3 JUND MCAM TANC2 CSRP1 FGF18 SEMA6A SLC29A1 IRX5 WNT9B SESN3 FOSB MYH7 SUN2 UBALD2 PRSS23 HMGB2 TLL2 ETS1 GAS1 MYOF ELL2 TBX3 TANC1 RAB11FIP4 SAMD4A TNFRSF12A FZD7 LGR4 NAV1 LYPD1 GPC3 RUNX1 SORL1 MMP11 PTH1R RIMS2 NEBL LRP10 CHST8 KCNH2 IER2 KRT7 TRAF3IP3 CGN LEFTY1
Column: 41587_2023_1718_MOESM6_ESM.xlsx-Supp_Table_4-Unnamed_3

Genes (34): TRIB3 FOS MXI1 KIAA1217 TANC1 FAM107B RAB25 HOXA1 TUBA1C UNC45B ELMOD1 IER2 GRHL3 LIF SLC35F2 HOXA3 LRP2 WNT9B HSD17B1 NFATC2 MCAM GLYCTK SDC4 LEFTY1 SOX9 PAPPA SLC2A3 GAS7 MGST1 SEMA5B SHROOM3 POU3F1 MELK TRIM55
Column: 41587_2023_1718_MOESM6_ESM.xlsx-Supp_Table_4-Unnamed_4

Genes (24): TENM2 VAMP8 TRIM71 UBE2S NFIA MECOM SESN3 NRCAM TMEM54 PRTG SGCA TFAP2A HOXA3 GRHL2 LMNA SLIT3 GRB7 EPAS1 LTB PCSK1N ZNF703 PTPRF PRKD1 PCDH19
Column: 41587_2023_1718_MOESM6_ESM.xlsx-Supp_Table_4-Unnamed_5

Genes (16): WNT4 KRT19 GRHL2 SLIT3 STMN1 RAB31 TAC3 F11R SHISA6 TANC2 JUND SLC6A6 RBM47 SOX9 LINGO1 TLE3
Column: 41587_2023_1718_MOESM6_ESM.xlsx-Supp_Table_4-Unnamed_6

Genes (10): UPK2 FUT8 METRN LMNA SLC35F2 IGFBP7 CD101 SKIL MMP11 VTCN1
Column: 41587_2023_1718_MOESM6_ESM.xlsx-Supp_Table_4-Unnamed_7

Genes (9): NES GPC5 PAPPA2 UNC45B IGSF3 MXRA8 WNT4 SLC2A3 SMTNL2
Column: 41587_2023_1718_MOESM6_ESM.xlsx-Supp_Table_4-Unnamed_8

Genes (6): UPK2 TFAP2A PRSS8 SPNS2 KCNMA1 PDGFB
Column: 41587_2023_1718_MOESM6_ESM.xlsx-Supp_Table_4-Unnamed_9

Genes (59): ZNF431 ID4 FOXP1 FOXP2 YBX1 ZNF880 KLF8 NFIB TF ZNF821 TFAP2B TRPS1 PBX1 CEBPD TFAP2A TSHZ1 GATA4 ZNF217 SOX11 KLF6 CARF JUND HMGB1 RBPJ HAND1 ZNF292 SOX4 ID1 MSX1 TCF4 MEIS2 CCDC88A MXI1 PBX3 BMAL2 FOXF1 MAZ PLAGL1 ZNF319 HMX1 ZNF438 JUN BCL11A ATF6B IRF1 ZNF24 HMGA1 ARID3A ZNF503 ID3 SP6 ELF3 HMGB2 HESX1 ZNF578 ZNF546 ZNF233 HMGB3 SSRP1
Column: 41587_2023_1718_MOESM6_ESM.xlsx-Supp_Table_5-Supplementary_Table_5

Genes (48): EIF4A1 ADAMTS6 WWC1 WNT9B IGFBP2 LYPD1 GATA3 ELF3 KRT18 APOE PTMA COL9A2 FOSB CLDN6 CCDC34 KRT8 AHNAK HIC1 CRABP2 EGR3 CACNG8 CKAP5 METRN FOS HS6ST3 GATA2 CLCN5 BAMBI WWTR1 CYP26A1 HOXA3 BMP5 FOXA1 ACTB MARCKS RANBP1 PAPPA CSF1R CRYAB SHMT2 ETS1 JAG1 LRP2 SFRP1 HSP90AA1 CD74 CLDN19 RPS3
Column: 41587_2023_1718_MOESM6_ESM.xlsx-Supp_Table_5-Unnamed_1

Genes (12): NASP KISS1 FOXP2 ADCY6 STMN1 TNFRSF12A HOXB2 CALM2 NCAM1 PAPPA2 CKAP5 WNT5B
Column: 41587_2023_1718_MOESM6_ESM.xlsx-Supp_Table_5-Unnamed_2

Genes (7): WNT9B NDRG2 NUCKS1 ID3 EFNB2 TNFRSF12A TANC2
Column: 41587_2023_1718_MOESM6_ESM.xlsx-Supp_Table_5-Unnamed_3

Genes (624): MICAL2 ATP5F1B SLC25A36 IER5L PTH1R TAGLN PLOD3 NPNT LIFR TESC CENPK ACTA1 DSTN NDUFB2 CGNL1 PHACTR3 IGFBP7 ID1 DSC2 CTSB NUSAP1 TPM2 TCF21 ATP5MC2 ITGA5 PCLAF CAPN3 NDUFS5 TUBB4B SELENOS SPC25 PAPPA GPC1 MYH6 MIS18BP1 S100A6 LMO4 LUM CKS2 KLF6 DUT CKS1B AHI1 GPI TGFB1 WDR1 ACTA2 FAM162A RAD21 MGST3 IGFBP6 ST13 TGFBI CST3 CDKN3 ITGAV CENPW PHLDA1 HMGB3 COX7B PPP1R14C LMOD2 FN1 ATRX ITGA1 C11orf96 PLAT UQCRB RGCC LAMB2 PFDN5 SGO1 EIF3E ARHGEF2 GOLGB1 HMGB2 COL23A1 MYO18B PSMB6 CENPF MFAP4 APOE CLIC1 LMNB1 S100A10 NPM1 NASP TRIB1 TMED9 BMPR2 EGR1 DCUN1D1 CENPN CPXM1 UBE2C COX6B1 MSI2 AFF4 PLXNA4 SMIM26 HSPB7 PDLIM1 HMGA1 H2AZ2 ATP5PF FABP5 ADPRHL1 UQCRC2 CDK1 DLGAP5 CCN2 ARID3A HM13 CALD1 H4C3 OXR1 RHOBTB3 TRDN SIN3B ADD1 TTN CALM1 KPNA2 EIF4G1 SPTAN1 BTG1 NFIB H2AZ1 NDC80 SH3GL1 TOMM7 GSTP1 BTG3 NTRK2 GMNN UBE2T GLG1 INHBA ADAMTS9 COL4A1 HSPB3 TXNIP GNG8 PFN2 BTG2 ETFB HINT1 RRBP1 SMAD6 AURKB TNNC1 TPX2 TMEM208 PHLDA2 XBP1 NUF2 SPTBN1 AGPAT2 CHPF2 NRXN1 ATP1B3 ATP5MF DSP SPG7 IGFBP4 COXFA4 SELENOW ENDOD1 KIF23 HMMR PAWR PTN MYH10 IGFBP5 ITGB3BP REXO2 SLC38A1 MACROH2A1 TOP1 ITGB1BP2 ALDOA CLDN6 LCP1 CDC20 JUNB SHISA2 CRIP2 NQO1 PRSS23 VCAN HMGN2 TACC3 MYL9 MOSMO EFNA4 TSPAN5 XTBD1 MYOM1 PRTG OCIAD2 CD151 DOK4 ABCA1 CAP1 ANKRD1 H1-10 FAM107B COL4A2 SELENOM NHERF1 CAPRIN1 EIF3F P4HA1 MCM7 COL5A2 IER2 PRDX1 COX7C UNC5B ZFP36L1 GNPDA1 TGFB1I1 GATA6 EPCAM PELO FLNB HAND1 LGALS3 FILIP1 EFNA1 KIF11 FBN1 PBK PRC1 MMP15 IGDCC3 HAND2 DCN TAGLN2 RACK1 TRIM55 TBX2 COL6A1 JUN SOX4 ATP5F1E ASPM NEBL EGFL7 BNIP3 PRDX2 CNTFR SEZ6L2 MYBL2 SLC25A4 ATF3 ATP5PO PXDN EBPL TUBB NDUFA9 GLIPR1 CCNB2 FAU EIF1B APP FOXM1 PLS3 CCNB1 FUNDC2 TSPYL2 TUBA1C EIF4A2 MATN2 SAE1 LOXL2 MAD2L1 MYL6 LSM5 SH3BP5 UFSP2 HIGD1A SLC25A37 PRSS35 FOXP1 S100A11 TNNI3 KIF26B TPM3 CRMP1 SERINC1 CCNA2 SLC39A8 PTTG1 ANP32B UBE2S PBX1 DPYSL3 ACOT13 SYT10 PLTP VIM GTF2I CLSPN PNRC1 SMPX IGF2 MIF ERBB4 KIF22 LGALS1 FAM114A1 HIGD2A DPP7 BIRC6 SON B2M TECRL OSBPL8 ECE1 TFPI PLPP3 C7 FADS1 UQCR10 CENPM ATP2B1 MYL4 ATP5MC3 CDH2 LEF1 CCL2 SAT1 AGPAT1 UNC45B MYOCD BAALC COX6A2 EEF2 CENPH ANXA3 TMEM38A SPRY2 CAVIN1 CELF2 PTMA ACTN1 LBH NKX2-5 DIAPH3 AK1 YWHAB UQCRH ORAI3 SQSTM1 TAF7 FIS1 MYL12B CKAP2 AIFM1 COX7A2 TRH FSTL1 GAPDH VEGFA PDLIM3 IRX4 PDCD2 TYMS IER3 SMC4 MYBPC3 ENC1 BNC2 COL4A6 SMC2 BIRC5 PCDH7 TMPO CENPE KAT6B SORBS2 ANGPTL2 MACF1 CD59 LMNA PLN EEF1A1 TNFRSF12A ATP5MK POSTN PTGDS MYH7 ALDH3A2 RANBP1 TIMP1 CBX5 SF1 FITM1 ZWINT AKAP12 UBE2H HRC BNIP3L MEIS2 SPARC MYL2 DYNC1H1 GPRC5C FNDC3B KCNMA1 AKAP13 GGH TKT ID4 LTBP1 TMSB15A TCAP COL6A2 WSB1 H2AX RSF1 DIPK2A TPT1 TRAPPC2L DTYMK MYL7 SH3BGRL3 HTRA1 COX6C HES1 ITM2B FERMT1 COL3A1 KDELR1 BABAM2 KIF20B UCHL1 FHL2 COX8A KRT8 KLF2 MRC2 PFN1 BEX1 NCAPD2 OBSL1 BASP1 DDX17 COL18A1 DAPK3 NR4A1 TIMP3 CCBE1 A2M RAN GTSE1 CALR HNRNPC VMP1 PPP1R10 SMC3 CHCHD10 NPPB EMP3 P4HA2 NDNF EFNB2 CFL1 AKR1A1 ARGLU1 GFPT2 EXT1 NPPA ADAR ANXA1 STMN1 PON2 ACTR3 TAF1D CDH3 LIMS1 DACT3 GABARAPL2 RAMP2 NUDT1 LMO2 TNC PRDX4 ATP5ME PHACTR2 ALDH7A1 SVIL TK1 ATP1B2 RELN CTTN HSPA5 FTL TM7SF2 LRRC17 PDK1 RGS5 STAP2 TPI1 KIF4A NUCKS1 USP2 MYDGF NES CRABP2 GNAS TAPBP KNL1 KRT18 KRT19 RNASEH2A TOP2A PHLDA3 JUND SPRY1 SHC2 RRM1 GDF6 FTH1 COX5B ATAD2 SCARB2 CLCN3 CD276 CRYAB ORC6 G0S2 CRB2 ACTC1 NAA15 ZKSCAN1 SLC2A1 NAXE ATP5MG SLC38A2 SMARCA1 HNRNPA2B1 TERF2IP HSPB1 ID3 IFI27L2 MAP1B C1orf21 LRRN4 STT3B CDC42EP3 SNCA TMEM258 HMGB1 COL7A1 CKM PABPC1 MAPK6 DDIT4 TNNI1 LDHA ECH1 TXN NCAM1 LOXL1 USP1 NAP1L1 PSIP1 STC2 ATP6V0B ADAMTS18 TMEM88 MXD4 EEF1A2 LAD1 THBS1 CDC42BPB PGK1 MYL3 HSDL2 VKORC1 SNX3 TNNT2 MVB12A CD63 MKI67 HSPA1A SRSF11 H3-3B ACTN2 P4HTM PINK1 ITGB1 CLU EZR ENO3 DEK ABRACL MECOM COX5A TUBA1B CCN1 RBMS1 REX1BD TCF12 STAT3 CALU FBN2 RCN1 TPM1 PPFIBP1 FHOD3 RRM2 ANKRD11 APLP2 EMC7 ENO1 TMEM163 MMP2 GUCY1A1 ANXA2 KDR NACA
Column: 41587_2023_1718_MOESM6_ESM.xlsx-Supp_Table_6-Unnamed_1

Paper: PMC10713454
